Paper: PMC6522025
Source: Rummagene, which extracts columns of genes from supplementary tables. Genes are given as human symbols even where the study used another organism, and not in the table's order.

Column: pone.0216539.s003.docx-0-ARL2BP
Caption: from selected targets in each of these datasets we performed qPCR (primer sets in **S3 Table**)  Primer sets used for confirmation of expression levels.Primer sets listed were created by the Institute for Genome Sciences, University of Maryland, Baltimore.(DOCX)  Click here for additional data file
Genes (9): CXCL8, GAPDH, HLA-A, HLA-C, HLA-DRB5, LILRA2, PDF, SEMA6B, SRXN1
